Paper: PMC7325891
Gene lists read by software from the paper's tables and supplementary files (Rummagene). Names were converted to human gene symbols, whatever the organism studied; row order is not kept.

Column: fbioe-08-00582.nxml--Gene
Caption: target mRNA genes and 7 regulatory TF genes as shown in Figure 5 and **Table 2**  Annotations of the detected mqTrans biomarkers with quantitatively altered transcriptional regulations in lung cancersPTPRBSTX11MT1MFHL1SPTBN1FHL5RAMP2HBEGFFAM216BRXFP1LRRC46PECAM1CLDN18FAM150BCLIC5SCELCATSPERDSLC19A3DNAH12P4HBCD46GRK5CFAP52SH2D3C
Genes (24): ALKAL2 CATSPERD CD46 CFAP52 CLDN18 CLIC5 DNAH12 FAM216B FHL1 FHL5 GRK5 HBEGF LRRC46 MT1M P4HB PECAM1 PTPRB RAMP2 RXFP1 SCEL SH2D3C SLC19A3 SPTBN1 STX11
